Paper: PMC10175487
Gene lists read by software from the paper's tables and supplementary files (Rummagene). Names were converted to human gene symbols, whatever the organism studied; row order is not kept.

Column: 41467_2023_38371_MOESM4_ESM.xlsx-Fig_1-Fig_1a
Genes (104): ACADL, ACO1, ACO2, ACSL1, ADH1A, ADH4, ADH5, ADH7, ADHFE1, ADK, ALAD, ALAS1, ALAS2, ALDH1A1, ALDH1A2, ALDH1A3, ALDH1B1, ALDH2, ALDH3A1, ALDH3A2, ALDH3B1, ALDH7A1, ALDH9A1, ALOX5AP, APRT, ASS1, BACE1, CASP8, CHAT, COX4I1, COX5B, COX6A1, COX6A2, COX6B1, COX6C, DCK, DDC, DLD, DLST, DPYD, DTYMK, F2, FBP1, FBP2, G6PC1, G6PC2, G6PC3, GAD1, GAD2, GGT1, GNE, GPD2, HK1, HK2, HMGCS1, HMGCS2, HSD11B1, HSD11B2, HSD17B1, HSD17B12, HSD17B3, HSD17B4, HSD17B7, HSD3B1, IMPDH1, IMPDH2, MYLK, NAT1, OGDH, PAH, PCK1, PIK3C3, PKLR, PKM, PLAT, PLAU, PTGS2, PYGB, PYGL, PYGM, RDH11, RDH13, RDH14, RDH5, RRM1, RRM2B, SAT1, SCD, SOAT1, SOAT2, SPTLC1, SPTLC2, SQLE, STS, TAT, TK1, TPH1, TPH2, UGDH, UGT1A1, UGT1A6, UGT2A1, UGT8, XDH
